Paper: PMC9826152
Gene lists read by software from the paper's tables and supplementary files (Rummagene). Names were converted to human gene symbols, whatever the organism studied; row order is not kept.

Column: LIV-42-2442-s001.docx-3-UP_in_PtenΔ_Δ_rescued_downwards_in_78PtenΔ_Δ
Caption: been previously described. 11 , 21 Genotyping was performed using allele‐specific primers (Supplementary Table **S1**)  Data S1  Click here for additional data file
Genes (17): ACYP2, ASF1B, CCDC51, CDC25A, CDKN1A, CHMP2B, DBR1, E2F7, HAUS8, HK2, MTMR11, PTGES, RAD1, RAD51AP1, RHOU, TRA2A, VOPP1

Column: LIV-42-2442-s001.docx-3-DOWN_in_PtenΔ_Δ_rescued_upwards_in_78PtenΔ_Δ
Caption: been previously described. 11 , 21 Genotyping was performed using allele‐specific primers (Supplementary Table **S1**)  Data S1  Click here for additional data file
Genes (31): ADCY9, ANO8, ARHGAP23, ATP5MC1, CBX4, CIC, DHTKD1, DUSP7, EXOSC4, FSCN1, GAS1, GNA12, HIPK2, IRS2, JUNB, KDM6B, MLLT6, NOTUM, PLEKHG2, RNASEH2C, RPL19, RPS21, SF3B5, SIK2, SLC25A28, SLC30A3, SPEN, THAP7, UBE4B, ZFP36L1, ZFP36L2
